Source: Rummagene, which extracts columns of genes from supplementary tables. Genes are given as human symbols even where the study used another organism, and not in the table's order.

Genes (25): PPARG, CUL3, TXNRD1, RIT1, AKT2, TXN, KEAP1, ABCC4, GSTA3, CYBA, JUN, NOX4, CITED4, GCLC, JUNB, AKR7A3, SOD1, FOSB, PMF1, USP14, FOS, CYP3A7, CYP27B1, GSTM3, NFIX
Column: 12885_2019_Article_6288.nxml--Gene_Symbol
Caption: based on expressions of ROS related genes. To identify ROS pathway genes, we selected **1**  ROS-related genes were used to construct the scoreAKT2FOSBCITED4CYBAJUNBCYP27B1FOSNFIXTXNRD1USP14RIT1KEAP1CYP3A7TXNGCLCAKR7A3JUNCUL3GSTA3PMF1PPARGSOD1ABCC4GSTM3NOX4

Paper: PMC6839150
